Paper: PMC5923293
Source: Rummagene, which extracts columns of genes from supplementary tables. Genes are given as human symbols even where the study used another organism, and not in the table's order.

Column: 41598_2018_24424_MOESM9_ESM.xlsx-Sheet1-Upstream_Regulator
Caption: Dataset 9
Genes (622): KCNJ12 IL1B SATB1 CNOT6L TOB2 FBXW8 MRAS NR0B2 PRCP POU5F1 FGFR1 MMP3 OLA1 TASP1 MINDY3 SUMO2 CD44 KLF5 EIF2AK3 ATM TGFB1 AMBN CCNA2 EGFR RALGDS NR4A2 ZIC2 SH3RF1 STK11 PTPRC MRTFA IRS2 THPO RBL1 TACSTD2 CTNNAL1 MAPK7 MET CSRP3 TRPC1 SYK KLF8 BCL6 RBBP8 BSG NCOA3 VENTX EMP2 TEAD1 RFXANK CD40 ERBB2 CKS1B TFPI2 OSGIN1 ZIC1 NASP SOCS7 STX2 RRAD FBXO4 VASH2 A2M ABL1 YWHAB P4HA1 NRAS CALCOCO1 MGAT4A EMX2 EEF1A1 SFRP2 NGFR PTPRR UXT APP UBA1 ERG ATAD2 CEACAM1 RPTOR JAK1 E2F8 ECT2 CAPNS1 SNIP1 FGF18 HBEGF PES1 KITLG TRPC3 VHL INSR RNMT MAP2K2 ATF4 IL17A NOP58 MAX CCN4 PIK3R1 MBD3 SOX5 KCTD11 PTEN TAP1 NCOR1 PTH1R CDC27 IQGAP2 EGF ID1 GTPBP4 NFIC CCN1 FN1 PRMT5 EBI3 RPS6KB1 GCM1 PSMD14 CHTOP CCDC80 TP63 TAPBP IFI30 CREG1 POLR2A CSNK2B CCND2 MAP3K8 MAP1S AREG BMP6 MAPK8 AKT1 ADAM10 JUN CLDN2 PAF1 GNA12 HELLS KHDRBS1 BDNF ULBP1 WNT4 HRAS FOXC2 ADRA1B NOX5 BCL2 TMPRSS4 POLR3G LGALS3 PRKG1 RET ZDHHC2 FEZF1 FBLN5 PUF60 RHOH NANOG SYNM SOX17 MAOA SMAD7 JAK2 MAPK12 SEMA7A ITGB1 CAT GRPR MLXIP IGFBP7 ID2 SOX6 PDX1 SNX6 DNMT1 MCF2L GPI ADCY2 ATE1 KRAS PDE1A RBM14 MIF NF1 FGF1 PTPRJ LGALS1 CYP19A1 MTA1 CEL PSAP CYFIP2 BMP2 ERBB4 PIM1 PLP2 TCF3 AGER EIF3A PACS2 INHBA COPS3 CCND1 CYP2C9 HES3 BCLAF1 PRNP HSF1 NIBAN2 HIF1A FES RHBDF1 GMFG CUX1 FOSB DACH1 CUL4A CELA1 IL1A ZBTB16 PRKCG TP73 KNG1 MED15 NKX3-2 TXNIP IGF2 SIX6 WNT3A GPBAR1 CCNDBP1 RBPJ ERAP1 THRB NPPA ARHGEF2 FZR1 DDX3X DCN WNT5B PTH AZGP1 NHERF2 CHRM4 SHC1 TFF2 PSMC5 MAP2K1 DGCR8 GAL3ST1 TBP RCHY1 MEN1 RAF1 BRD4 RNF187 SNW1 MT-ND1 TGFB1I1 SP4 CEBPA KRT10 NOTCH1 RHEB MYCN CALCR SMARCB1 FOS EIF6 CLTC PRLR CADPS MBNL1 COPS7B B2M CDKN2A CDKN1A ITGB1BP1 VSX2 E2F1 AGTR1 PTPN3 UBE2D3 BRPF1 MUCL1 HS6ST1 IL6 BIRC2 CCND3 CD9 CUL1 GBX2 MAP3K10 ZYX CXCR1 CITED1 CDC25B OGA EPAS1 ARHGEF1 RALB API5 MT-CO1 RARA GLI3 MBNL3 EIF4H U2AF2 GLB1 PIWIL2 XIAP RRP1B DICER1 TNFSF10 MLH1 MDM2 PTPMT1 LPL RHBDF2 AKAP12 FGF9 PPP2CA EIF4EBP1 AHNAK TP53 PPP2R2C OGT EED GSK3B PTOV1 ISX SIX3 GAPDH SDC4 PTK2 ALOX5 GLI1 DLX4 PFKFB3 TCF7L2 RPL23A ARHGAP11A COPS4 VEGFD CAPN2 CCNT1 CASP8 EGR1 P4HB AHR NTRK2 FOXP1 ARF1 NSD3 SRPK2 DCAF1 FOXM1 RAP1GAP DNAJB4 KLKB1 GTF2I INS HDAC10 WNT7B RPRD1B APC HS6ST2 PIK3CA PXN RBL2 NUDT6 ACVR1C ZMIZ2 ZMPSTE24 AR MTBP TIA1 MYB RAC3 EPO SUZ12 CDK2AP1 VAV1 ILKAP KLF4 NDUFAF3 CEBPD ITGA5 FSTL3 PTPN2 CSF1R CSF1 ATN1 STAT3 CDH16 IL10RA CIITA GJA1 CINP PLAC1 MCL1 GAST TGFBR2 SYVN1 CAMK2N1 AP1M1 SPI1 IRF8 XPO1 TAF4 BRAF PLAC8 PGR VTCN1 PDE3A ESR2 FBXO31 COPS6 ANPEP PTGER2 RASSF1 IGF1 CTNNB1 TNF LIN28A MAPK1 EIF3E CEBPB RPS6KB2 THRAP3 SNRK RIPK4 TF DAB2 VSNL1 NUPR1 SST ADRA2B ATF2 PPARG PMS2 IL2 TGFB3 GJB2 FOXO3 HSPE1 AKIRIN2 WT1 MYC EIF2B1 DACH2 SLC39A4 ESR1 SNCG ARAF CDH13 H2AZ1 CD2 NLRC5 GLI2 FOXO4 SPTAN1 BCOR URGCP PRKCD BRD7 MFGE8 SUB1 PAX5 PTP4A3 SETD7 MYBL2 GPC3 SIN3B NODAL ATF5 VCAM1 HGF SPRED1 SDC2 PTPRF GRP MSTN NDP CBX8 NCK1 IKBKE ALOX15B TBL1X MNT AGT MCF2 CYP1B1 SERTAD1 PSMD10 CREBBP YAP1 CHUK F2 KLHL2 GRB2 SMARCA4 TSC2 PRKACA MTF2 ESX1 MAGEA11 XPO5 BMP7 EDN1 CD28 SEPTIN9 PCGF1 FLOT1 MYOD1 DACT3 CYP11B2 IFNB1 REM2 SKP2 PDGFC CHI3L1 PTPRU EZH2 CDKN1B DPH1 SNAI2 NREP HEXIM1 MYL2 DAPK3 AGAP2 GNL2 UBN1 GRSF1 PTTG1 SP1 RB1 NLRP12 GLRX RBCK1 ETV5 CDH2 COPS7A FOXF1 TEX11 TLCD3A BAP1 VTN LRP5 FOXK2 EP300 RND3 EBF1 PARP1 PKM SP3 TOB1 EREG NKX2-3 CDK20 BOP1 PSEN2 BCAR3 PTPN6 RBBP4 FOXO1 TOX BAD UBTF TSC22D3 CCKAR ALDH1A2 RIOX1 E2F3 EDN3 EWSR1 PPM1A RPLP0 IRF6 RECK GNL3L ADGRF5 PLSCR1 CTNNBIP1 FLI1 SIRT6 IGFBP5 CKS2 LRAT TNFSF11 MAPK14 IFNG PRKCB AKT2 SUMO3 PRKCZ CDCA2 GDF11 PHLPP2 MAT2B SULF1 ACTL6A PTTG1IP PIK3R3 BRD2 MBNL2 FGF2 NPAS2 E4F1 PAPPA HBP1 SAV1 SOX2 ERBB3 OSM TARBP2 WNT1

Column: 41598_2018_24424_MOESM5_ESM.xlsx-miR-4289_Targets-Gene
Caption: Dataset 5
Genes (63): MRPL17 CEP350 GALNT4 MYC METAP2 TOR1A POTEM DNTTIP2 SFT2D2 SEMA6A SULT1B1 NT5DC3 SIGLEC14 NOX5 XIAP SOD2 ORC4 DUSP10 EIF4E MEAF6 POTEG ZNF106 UBE2QL1 ANGPTL3 MBD4 ZNF620 PPIP5K2 CALU POC1B-GALNT4 REL SALL1 LPP HPGD NNT TMED5 HLF PAX6 ACTB QSER1 INTU PARD6B ZNF85 ARSJ KLHL36 TMEM106B DAZAP2 ZNF35 CFAP418 CASS4 SON RBM43 ARF6 CPEB4 LDHD CTBP1 BZW1 GALNT8 ZMAT3 DNAJC10 SLC25A21 SMNDC1 SDHD C8orf58

Column: 41598_2018_24424_MOESM5_ESM.xlsx-miR-326_Targets-Gene
Caption: Dataset 5
Genes (117): RBM47 ZNF746 ACTG1 SLC27A4 IHH ZNF689 NKRF VPS13C AKT1 MSH3 NOB1 GLI1 PDE1B SMO PIGA CNNM4 NOTCH1 DHX40 UCK1 ULBP3 MAGEB4 SPTLC1 CSDE1 POFUT1 ZNF772 CCND1 MTHFD2 PLA2G4F ASXL2 DCAF7 FAM167B CD274 DYNLT1 ACTB HSPA1B RPTN PATZ1 XRCC6 PSD3 ERLIN2 NUP98 GRK6 ZNF154 NAA30 FBXL16 CIZ1 PDHA1 NOTCH2 POPDC1 CALHM5 PBX2 INPPL1 A4GALT SRRM1 TOMM5 EPG5 C1R SORCS2 PEX5L HNRNPA1 ARRDC1 USH1G PKM GRWD1 PTPA KLK2 HOOK3 ATXN2L ABCF2 FAM216B ARL5B LSM10 RTL8A SYNRG ZNRF2 TRPC4AP FASN STUM EPHB3 HNRNPUL2 BCL11B UBE4A AR RPP14 JMJD1C GDE1 MED18 METTL27 F9 MAT2A PHF8 THRAP3 BMP7 VKORC1 SLC47A1 HNRNPA1L2 KIAA1671 PDE3A CD9 AGO1 ACAP2 PAQR8 GYS1 KRAS GOSR2 ABCC6 SF3B3 TBL1XR1 MACF1 CCDC12 ERBB2 MOCS3 MAZ KPNA2 ZNF394 SSBP2 FAM193A

Column: 41598_2018_24424_MOESM5_ESM.xlsx-miR-152-3p_Targets-Gene
Caption: Dataset 5
Genes (131): BMP3 SECISBP2L ZDHHC6 IGFBP5 SLC38A2 BTBD3 PATL1 SESN3 TENT2 TXNIP CHRFAM7A AGO2 ECHS1 CCND1 KHDC4 YWHAB CCT6A ASB6 SOS2 CLOCK MAP3K9 SORD MAFB IL23R NPTX1 DICER1 RAB34 TGFA FZD5 FGFR3 CSF1 HS6ST2 KIF2C CCKBR DCUN1D3 OBI1 GPRC5A POC1A LNPEP BAZ2B TNRC6B STX6 HLA-A MYO3A PDIK1L WNT1 ABLIM1 STX16 ARID3A JARID2 VPS37B B4GALT5 ADAM17 SLC12A7 RAB14 AGO3 ARL8B RMND5A WNT2B R3HCC1L B4GALT7 MXD1 TNRC6A S1PR2 MRPS27 RBM23 VPS37A KIAA0232 PHACTR2 RFT1 TACC3 ZFYVE26 FOXP1 ITGA5 VCF1 CNOT4 AKAP17A SIK1 IGF1R EMP1 GAS1 OTUD4 DTX4 ITGB8 MOSPD1 KRAS ARK2N RPS6KA4 MLEC STARD13 YPEL1 DNMT1 NDRG1 SNAPIN HLA-C RCC2 STRADB PLPP4 VGLL2 IRS1 AP5B1 CEBPG CDKN1B RBM38 KLF4 TTLL1 RAB12 UBE2D3 DDX6 ETV7 EOGT FGF2 COLEC12 INKA2 OVOL1 CDK19 PPP6R1 HSP90AA1 KPNA4 GLRX5 HLA-G MCMDC2 KLF6 PLA2G12A CCNA2 WASL CEP55 SETDB1 CD151 SH3PXD2A ZIC5

Column: 41598_2018_24424_MOESM5_ESM.xlsx-miR-98-5p_Targets-Gene
Caption: Dataset 5
Genes (724): ALG8 DUSP1 CHD1 IGF2BP3 WDR74 GALNT2 EDEM3 RABL2B ADCY9 RNFT1 CDKAL1 ZNF267 PARP16 PPRC1 AKAP8 ZDHHC3 C10orf88 CDC34 PGRMC1 TIMM17B ABT1 TTLL4 NKAPD1 AP1S1 RHOBTB3 H4C14 RAB40C LRIG3 HNRNPDL GNG5B COLEC12 NUP98 CALU DUSP9 REL TET3 SLC16A9 QDPR UBXN2B DNA2 GPN1 MBNL2 RETREG3 CD46 IL32 POLR3E POLR3D PUDP CLUH ACKR3 ACER2 JMJD4 STC2 FAS NAV2 ZFAND5 COLGALT1 GMPR2 CHST3 SOD2 ABCC5 HASPIN MCF2L2 CRTAP PGAP6 WNT10B IL6 RAB30 MAP2K7 H2BC17 VGLL3 BIRC3 RWDD1 PARP12 ZNF264 ITGA5 KPNA6 ANKRD46 ZC3HAV1L DOLK CDK17 MED13L PPT2 GRPEL2 WASL BFAR ZBTB37 RGS16 COL8A1 SMARCC1 IGF1R CYP19A1 PPP1R15B TGFBR1 PPARGC1A H2BC5 NR2F6 FKBP3 SOCS4 JAG1 H2BC9 COX6B1 CYB5R3 H2BC13 ATG9A USP38 CXCL2 SMARCA4 FAM222B GGA3 GNG5 IKZF3 SLC38A7 MAGEA6 TAF5 MAGEA2 KIAA1328 PPP4C GLO1 POLR2D SLC25A13 PDHB PDCD11 SNRPC RAPGEF4 CEP120 NAP1L1 RBM12B LPCAT3 H2BC11 BZW1 RHD CRKL SLC19A2 CDKN1A SUPV3L1 TRIM71 MFSD8 COIL MED8 PMAIP1 TNS1 DTX3L RTCA RAB11FIP4 PDZD8 KCTD21 FLAD1 FMO4 RAD18 NNMT ZKSCAN8 OLR1 MBD2 POLR1D MTPAP NHLRC2 OTULINL GATA6 E2F2 RBM19 TNFSF9 HEG1 ADIPOR2 SLC12A7 CCNA2 NHLRC3 C19orf53 DOCK5 FMNL3 ARHGAP28 TES THBS1 RNF111 BRI3BP PIGC RHBDF2 FPR1 DENND1A ZFAND4 KCNJ15 SLC16A3 TNFRSF21 COQ10B AHR ATP13A3 C3 AASDHPPT RASSF9 ECM2 SERP1 CNNM4 RAB19 ZCCHC3 ZFHX3 FXN RPS6KB1 VANGL1 CHD4 ASAP1 H2BC18 FIGN ARIH1 POM121 RRM1 RABL2A NFIL3 KLF3 RNF13 SEMA4C MAGEA2B TRIB1 EGLN3 PPAT PHACTR4 SLC2A3 ASCC3 CALCB LMO7 ESPL1 CDC23 LEPROTL1 FOXO1 BTBD3 CHPF2 C19orf47 PLAGL1 NUAK2 TBC1D19 ASPNAT ZNF774 EDN1 ZNF473 E2F1 NAA15 SCHIP1 IFI16 AKR1B10 SAR1A UTP20 DOCK4 MXD1 PLOD2 TGOLN2 INHBE KIAA0930 SNX17 CD59 TMEM41B MAGEB2 ARSJ TMEM147 CANT1 PSME4 CTPS1 TUBB2A E2F4 CNIH1 CEMIP2 HIVEP1 ACADM TCIM SDR42E1 FRMD4B ABCF1 IMP4 DBF4 GRPEL1 IGF2BP2 ZNF28 MED6 PHKA1 ITGB3 EIF4A3 IFNLR1 ZMPSTE24 IMPDH1 TNFSF10 EZH2 EIF4G2 NIPSNAP1 ACOT9 PIK3C3 MTF2 EFHD2 MAPK6 CRY2 IL13 EIF2S3 MIOS H4C15 MEAK7 MACIR WARS2 TXLNA CDC42BPA PMPCA IL6R AKR1C3 CHML PDE12 ARCN1 BTN2A1 MYBBP1A AMMECR1 ACTL8 ONECUT2 HAND1 ZNF738 DNAH9 TNFRSF9 PALM2AKAP2 LIMD2 SLC7A6 NCKIPSD PRKAA2 GDAP2 NSD1 KMT2D DVL3 DHX57 ZNF202 NREP URB2 OSBPL10 MMACHC NLE1 RPAP1 AK4 CPA4 BACH1 ARRB1 RBFOX2 ADGRG1 ZNF578 ATP6V1F CELF1 TFAP2A ZBTB24 ADAMTS5 AREL1 C1orf210 GATAD2A RASAL2 PPP2R2A OPA3 ARL8B TAF1D TUSC2 FZD10 SORD MIEF1 ZNF584 YWHAZ PAFAH2 PCGF3 ARID1A TBC1D30 SEC31A PRORP TMEM131L TCERG1 ZNF200 EMILIN2 IPO9 DTX4 CCL5 NOM1 IP6K2 DIPK1A PLAGL2 STAT2 NUCB2 ZNF644 SMAD7 TRMO IGDCC4 TTI1 MRPS2 MITF POFUT3 ATXN7L3B DNAL1 GNA12 SUMO1 SNAP23 NELFCD MPL PROSER1 PABPC4 HSPB7 HBEGF PALMD ZFP36L1 VCL MAPRE1 RB1CC1 COA1 DYRK2 OXA1L SEMA3G ZNF556 ERO1A LTBR ANKRD11 SALL3 RIPK2 ZFX FADS3 FNDC3A CHST11 TMEM164 CDKN2B BMP2K ATXN7L3 EIF4E2 USP3 YAE1 KLF13 PGM2L1 RPS6KB2 NRBF2 TBC1D4 SLC10A7 RBPMS BAZ1A CLDN12 DISC1 TMEM38B SOAT1 P2RX5 PLAG1 PICALM SLC2A14 SLC61A1 GCNT2 DIDO1 SOCS1 RND3 TEAD1 CDKN1B ZBTB5 LYN A2M LRRC20 USP10 XK ABHD17C SPARCL1 TPST2 E2F6 ZNF799 SEMA3C DPAGT1 CAPN15 VCF1 ERGIC2 TRAF3IP2 SPRY1 NAA30 LGR4 SACS THEM6 GOLGA4 PLEKHO1 SUV39H1 ARID3A SLC25A32 HMGA2 KCTD14 USP36 SLC11A2 UTP25 GABPB1 HMGA1 CHD7 SINHCAF ASMTL ZFAND3 TARBP2 CCNF ALG3 FGD6 IRS2 ZBED4 SRGAP2 WBP11 ATXN2 H2BC12 CTSC FBXL20 TSLIG1 AHCYL2 CDV3 NARF KREMEN1 SIGMAR1 NAA20 VPS33A AMD1 ICAM1 YIPF1 TRAM2 IQCB1 CCNT2 MSI2 PEG10 CA9 ALKBH1 NME6 THOC5 DCPH1 OSMR SENP2 DDX10 OGA MEIS1 CHTOP PNRC1 NPR3 TEX10 IFNGR1 H2AC6 SLC20A1 COG5 PLPP3 DENND2B PLCG2 POM121C TRAF1 MLLT10 TSC22D2 H2AC11 MTUS1 SMUG1 H3C4 FERRY3 PRDM4 NDUFAF3 ZNF573 CHRNB1 AK2 CEP135 ZNF611 MCAT DICER1 B4GALT3 ZNF281 PDP2 RNF144B RRM2 RNF44 COX10 MRPL12 MYLK3 ZNF443 TAF5L STK17B YOD1 SLC35F2 BCL9 LIFR GLMN DUSP10 CHRNA9 BEND4 SLC17A5 NRAS ITGA3 TEAD4 GABRE WDR33 NR6A1 ZNF460 IGF2BP1 PLCXD1 TENT5C MOB3B MDM4 CCNJ NFKB2 VAMP3 XPO4 ADGRE2 FZD3 THYN1 DNAJC28 CBX5 CCND1 MRS2 CBL PXDN CLINT1 PTTG1IP DIABLO LRFN4 VAV3 WDR73 MKNK2 VPS54 RFC2 PRRC2C EPHA4 FAM43A SGMS1 PRSS22 SLC5A6 KIF27 MLXIP GPR37 EIF3J CLP1 PLXND1 S100A8 TMTC3 MTX3 IFNAR1 ADA FZD9 AVEN HK2 SUOX C1RL STRN SNX24 CDK7 PUS1 PSMD11 ZBTB39 TGFBR3 RDX INTS7 ZNF566 ZNF587 PDSS1 TMEM45A PEX11B RRAD SCG2 ABCC1 SMC1A PLEKHA3 ZNF417 H1-2 NUP155 FBXW2 KLF10 ECHDC1 THAP12 LRIG1 ESRP2 SNRPA1 TAB2 ZBTB10 UBE2D3 LAMC1 TMED5 SOX4 SACK1G SYNJ2BP UST MYC H4C8 RRP1B TLCD3A NCOA3 ADH5 PCTP AGPS KPNA5 CPOX GAPVD1 SMCR8 TFPI SLC19A3 HMMR CAP1 CFB MAST4 TXLNG ZNF8 FNDC3B PLK2 SLC35D2 SERTAD2 HERPUD1 STK4 NOA1 KCTD5 CEBPD PM20D2 CDC25A PPAN MRTO4 GNPTAB NOLC1 SEC24B ATG12 ACTA1 SURF4 KLHDC8B MED24 CNOT4 ARID3B SNX5 ZNF74 C1GALT1 POU2F1 ICOSLG BIN3 SYNGR2 NEK3 IER3 RGS19 ATP7B RABGGTB LEFTY1 ROR1 TIMM13 PRIM2 OPRL1 STEAP3 ATP6V1G1 SMARCAD1
